Paper: PMC8864192
Gene lists read by software from the paper's tables and supplementary files (Rummagene). Names were converted to human gene symbols, whatever the organism studied; row order is not kept.

Column: mmc14.xlsx-Sheet1-Table_S2_qPCR_primers_for_globin_cell_adhesion_and_estradiol_related_genes
Caption: Supplementary data 14
Genes (10): ALAS2, CD34, CD99, CDH5, ESAM, FN1, GATA1, HBB, KDR, KLF1
